Source: Rummagene, which extracts columns of genes from supplementary tables. Genes are given as human symbols even where the study used another organism, and not in the table's order.

Genes (28): FOS PPP1R27 DDIT4L MYL6 OAS2 OTUD1 HSPG2 ACTC1 SYNPO NPR3 DHRS3 HERC5 MYLK2 PGM1 PCBP2 CAP1 PDZRN3 RAPGEF1 EFNB2 TBC1D10B GRB14 GAS2 ATF3 INSYN1 STYX TOB2 VGLL2 ANKRD1
Column: Supplementary_file_1.docx-17-Gene_name

Genes (18): ACTC1 HERC5 OTUD1 FOS NPR3 VGLL2 SYNPO ATF3 INSYN1 PPP1R27 EFNB2 ANKRD1 PGM1 CYP2B6 RTP4 OAS2 DDIT4L GRB14
Column: Supplementary_file_1.docx-19-PCG_name

Paper: PMC12206747
